Gene lists read by software from the paper's tables and supplementary files (Rummagene). Names were converted to human gene symbols, whatever the organism studied; row order is not kept.

Genes (140): ACBD4, ACTR10, ADAMTS19, AGTR1, AOC2, ARHGAP27, ARL17A, ARL17B, ARMC2, BECN1, BLK, C17orf58, C1orf87, CAPZA1, CCDC175, CD164, CDC27, CENPW, CEP57L1, CHSY3, CLDN23, CPB1, CRHR1, CRIM1, CYP2J2, DAAM1, DACT1, DBF4B, DCAKD, DEFB134, DEPDC1B, DKK3, DLX6, ECHDC1, EEF1AKMT2, EFCAB13, EFTUD2, ELOVL7, ENO4, ERCC8, ERI1, FAM167A, FAM53B, FDFT1, FMNL1, FNDC3A, FOXO3, FZD2, GNL3L, GOSR2, GPATCH11, GPR135, HEBP2, HEXIM1, HEXIM2, HMGA2, HOXB1, HOXB2, ITGB3, JKAMP, KANSL1, KPNB1, L3HYPDH, LEMD3, LHPP, LRRC37A, LRRC37A2, LRRC37A3, LYPD6, LYPD6B, MAP3K14, MAPT, MDM2, METTL14, MFHAS1, MICAL1, MICAL2, MINAR2, MOV10, MPP3, MPPED2, MSRA, MSRB3, MTCL3, MTMR9, MYL4, NCOA7, NDUFAF2, NEDD4, NEIL2, NFIA, NHSL1, NMT1, NR2E1, NSF, OSTM1, PATJ, PLCD3, PLEKHM1, PNPO, PPIL6, PRR15L, PRSS12, PRSS55, PRTG, PSME3, REV3L, RNF146, RPRML, RSPO3, SEC24D, SEC63, SESN1, SHTN1, SMIM15, SMPD2, SP6, SPATA32, SPPL2C, ST7L, STH, STRN, TBC1D30, TBX21, THBS1, TNKS, TNRC6A, TPD52L1, TRMT11, TWIST1, WIF1, WNT2B, WNT3, WNT9B, XKR6, ZIC1, ZIC4, ZNF705B, ZNF705G, ZSWIM6
Column: 41467_2020_18367_MOESM17_ESM.xlsx-Supplementary_Data_14-Unnamed_10
Caption: Supplementary Data 14

Genes (15): ALCAM, ANXA1, FOXO3, HDAC9, HMGA2, IGF1, KCNK2, MAST4, MSRB3, NFIX, NR2F1, NYAP2, SALL1, SATB2, SHTN1
Column: 41467_2020_18367_MOESM34_ESM.xlsx-Supplementary_Data_31-Unnamed_1
Caption: psychiatric disorders, cognitive functioning, cortical development, and cerebral structure (detailed listing in Supplementary Data **31**)  Supplementary Data 31

Genes (7): CAPZA1, DAAM1, DHFR, MOV10, NSF, SMARCAL1, WNT3
Column: 41467_2020_18367_MOESM22_ESM.xlsx-Supplementary_Data_19-Unnamed_8
Caption: Aging Project (ROSMAP) dorsolateral frontal cortex gene expression dataset are presented in Supplementary Data **19**  Supplementary Data 19

Genes (82): ABRAXAS2, ADAMTS19, AGO2, ANHX, ARHGAP27, BLK, BLMH, CALD1, CAPZA1, CDH11, CENPW, CRHR1, CRIM1, DAAM1, DCDC1, DEPDC1B, DNAH11, DPP4, EEF1AKMT2, ELOVL7, ENO4, ERCC8, FAT3, FOXG1, FOXO3, GATA4, GMNC, HDAC9, HMGA2, INA, JAG2, KANSL1, KCNAB3, KIF2A, KIF6, LIMD1, LIN28A, LYPD6B, MAPT, MAST4, MEIS2, MFHAS1, MON1A, MOV10, MRC2, MSRA, MSRB3, NDST3, NDUFAF2, NFIX, NSF, NUDT14, PAX6, PAX7, PCCA, PCGF6, PIK3CD, PLEKHM1, PNPLA6, PRSS12, RBM5, RBM6, RHOC, SEM1, SEMA3C, SHTN1, SMIM15, ST7L, STRN, TMC5, TMIGD1, TTLL6, TTN, UBTF, VRK2, WARS2, WNT3, XKR6, ZIC1, ZIC4, ZNF268, ZSWIM6
Column: 41467_2020_18367_MOESM20_ESM.xlsx-Supplementary_Data_17-Unnamed_2; 41467_2020_18367_MOESM20_ESM.xlsx-Supplementary_Data_17-Unnamed_3
Caption: Supplementary Data 17

Genes (75): ACTR10, ARHGAP27, ARL17A, ARL17B, BMI1, C16orf95, C17orf58, CCDC175, CEBPZ, CEBPZOS, COMMD3, COMMD3-BMI1, CRHR1, CRIM1, CSRNP1, CTNNB1, CX3CR1, DAAM1, DAAM2, DACT1, DBF4B, DHFR, EBLN1, EIF1B, EIF2AK2, ENTPD3, FMNL1, FOXC2, FOXL1, FSIP1, FZD2, GORASP1, GPATCH11, GPR135, HEATR5B, HNRNPA1L3, HNRNPLL, JKAMP, KANSL1, KNSTRN, L3HYPDH, LINC02210-CRHR1, LPAR1, LRRC37A, LRRC37A2, LRRC37A3, LYZL4, MAD2L1, MAPT, MLLT10, MOBP, MSH3, MUSK, NDUFAF7, NMT1, NSF, PDE5A, PLEKHM1, PRKD3, RPL14, RPSA, SALL1, SCN11A, SKIDA1, SLC25A38, SPAG6, SPPL2C, STH, STRN, SULT6B1, THBS1, USP53, VIT, WNT3, XIRP1
Column: 41467_2020_18367_MOESM16_ESM.xlsx-Supplementary_Data_13-Unnamed_2
Caption: these and other genes implicated by chromatin interaction mapping are shown in Supplementary Data **13**  Supplementary Data 13

Genes (74): ACTR10, ARHGAP27, ARL17A, ARL17B, BMI1, C16orf95, C17orf58, CCDC175, CEBPZ, CEBPZOS, COMMD3, COMMD3-BMI1, CRHR1, CRIM1, CSRNP1, CTNNB1, CX3CR1, DAAM1, DAAM2, DACT1, DBF4B, DHFR, EBLN1, EIF1B, EIF2AK2, ENTPD3, FMNL1, FOXC2, FOXL1, FSIP1, FZD2, GORASP1, GPATCH11, GPR135, HEATR5B, HNRNPA1L3, HNRNPLL, JKAMP, KANSL1, KNSTRN, L3HYPDH, LPAR1, LRRC37A, LRRC37A2, LRRC37A3, LYZL4, MAD2L1, MAPT, MLLT10, MOBP, MSH3, MUSK, NDUFAF7, NMT1, NSF, PDE5A, PLEKHM1, PRKD3, RPL14, RPSA, SALL1, SCN11A, SKIDA1, SLC25A38, SPAG6, SPPL2C, STH, STRN, SULT6B1, THBS1, USP53, VIT, WNT3, XIRP1
Column: 41467_2020_18367_MOESM16_ESM.xlsx-Supplementary_Data_13-Unnamed_3
Caption: these and other genes implicated by chromatin interaction mapping are shown in Supplementary Data **13**  Supplementary Data 13

Genes (75): ACTR10, ARHGAP27, ARL17A, ARL17B, BMI1, C16orf95, C17orf58, CCDC175, CEBPZ, CEBPZOS, COMMD3, COMMD3-BMI1, CRHR1, CRIM1, CSRNP1, CTNNB1, CX3CR1, DAAM1, DAAM2, DACT1, DBF4B, DHFR, EBLN1, EIF1B, EIF2AK2, ENTPD3, FMNL1, FNDC3A, FOXC2, FOXL1, FSIP1, FZD2, GORASP1, GPATCH11, GPR135, HEATR5B, HNRNPA1L3, HNRNPLL, JKAMP, KANSL1, KNSTRN, L3HYPDH, LPAR1, LRRC37A, LRRC37A2, LRRC37A3, LYZL4, MAD2L1, MAPT, MLLT10, MOBP, MSH3, MUSK, NDUFAF7, NMT1, NSF, PDE5A, PLEKHM1, PRKD3, RPL14, RPSA, SALL1, SCN11A, SKIDA1, SLC25A38, SPAG6, SPPL2C, STH, STRN, SULT6B1, THBS1, USP53, VIT, WNT3, XIRP1
Column: 41467_2020_18367_MOESM16_ESM.xlsx-Supplementary_Data_13-Unnamed_10
Caption: these and other genes implicated by chromatin interaction mapping are shown in Supplementary Data **13**  Supplementary Data 13

Genes (28): AP4M1, ARLN, AS3MT, BICD2, C16orf95, C4orf51, CRHR1, DAAM1, DNAJC1, DYNC1I2, FSIP1, FSTL5, HMGA2, KANSL1, LPAR1, MAPT, MIF4GD, MLLT10, NSF, PLEKHM1, RP1L1, RPL37A, SKIDA1, SLC25A19, SMARCAL1, STRN, WNT3, ZKSCAN1
Column: 41467_2020_18367_MOESM19_ESM.xlsx-Supplementary_Data_16-Unnamed_2; 41467_2020_18367_MOESM19_ESM.xlsx-Supplementary_Data_16-Unnamed_3
Caption: association analyses revealed 70 significantly associated (p < 5.87 × 10−8) genes (Supplementary Data **16**)  Supplementary Data 16

Genes (112): ADAMTS19, ADAMTS9, AGO2, ALPK1, ALX4, ANHX, AP4M1, ARHGAP27, ARHGEF12, ARID4A, ARL15, AS3MT, ATP13A2, ATP5MK, AXIN1, BCL11B, C16orf95, CALR, CAPZA1, CCDC91, CDCA3, CDH11, CENPW, CRHR1, DAAM1, DCDC1, DEPDC1B, DPP4, DYNLRB1, ELOVL7, ENO4, ERCC8, ERG, FARSA, FAT3, FOXO3, FSHR, GAL3ST4, GAREM1, GCDH, GDE1, GFRA3, GINM1, GNB3, GPC2, HHIP, HMGA2, IDUA, INA, KANSL1, KATNA1, LAMTOR4, LPAR1, LYPD6B, MAPT, MCM7, MEIS2, MLLT10, MOV10, MRPL4, MSRB3, NANP, NDUFAF2, NFIX, NR4A1, NSF, NUAK1, ORC3, PAX6, PAX7, PCGF6, PLEKHA7, PLEKHM1, PM20D1, PRSS56, PSMA3, PTCH1, RABEP2, RAD23A, RAPH1, RHOC, RYK, SARDH, SEM1, SEMA3A, SEMA3C, SHTN1, SLC12A8, SLC16A8, SLC35A1, SMIM15, SPSB2, ST7L, SUMF1, SYCE2, TAF5, TAF6, TLCD5, TLN1, TMC5, TRABD2B, UBTF, USP5, VCAN, WARS2, WNT2B, WNT3, WWC1, ZBTB16, ZIC1, ZIC4, ZKSCAN1
Column: 41467_2020_18367_MOESM21_ESM.xlsx-Supplementary_Data_18-Unnamed_2
Caption: association analyses revealed 70 significantly associated (p < 5.87 × 10−8) genes (Supplementary Data 16–**18**)  Supplementary Data 18

Genes (113): ADAMTS19, ADAMTS9, AGO2, ALPK1, ALX4, ANHX, AP4M1, ARHGAP27, ARHGEF12, ARID4A, ARL15, AS3MT, ATP13A2, ATP5MK, AXIN1, BCL11B, C16orf95, CALR, CAPZA1, CCDC91, CDCA3, CDH11, CENPW, CFAP206, CRHR1, DAAM1, DCDC1, DEPDC1B, DPP4, DYNLRB1, ELOVL7, ENO4, ERCC8, ERG, FARSA, FAT3, FOXO3, FSHR, GAL3ST4, GAREM1, GCDH, GDE1, GFRA3, GINM1, GNB3, GPC2, HHIP, HMGA2, IDUA, INA, KANSL1, KATNA1, LAMTOR4, LPAR1, LYPD6B, MAPT, MCM7, MEIS2, MLLT10, MOV10, MRPL4, MSRB3, NANP, NDUFAF2, NFIX, NR4A1, NSF, NUAK1, ORC3, PAX6, PAX7, PCGF6, PLEKHA7, PLEKHM1, PM20D1, PRSS56, PSMA3, PTCH1, RABEP2, RAD23A, RAPH1, RHOC, RYK, SARDH, SEM1, SEMA3A, SEMA3C, SHTN1, SLC12A8, SLC16A8, SLC35A1, SMIM15, SPSB2, ST7L, SUMF1, SYCE2, TAF5, TAF6, TLCD5, TLN1, TMC5, TRABD2B, UBTF, USP5, VCAN, WARS2, WNT2B, WNT3, WWC1, ZBTB16, ZIC1, ZIC4, ZKSCAN1
Column: 41467_2020_18367_MOESM21_ESM.xlsx-Supplementary_Data_18-Unnamed_3
Caption: association analyses revealed 70 significantly associated (p < 5.87 × 10−8) genes (Supplementary Data 16–**18**)  Supplementary Data 18

Genes (242): ACBD4, ACTR10, ACTR1A, ACVR2A, ADAMTS19, AGTR1, ANO4, AOC2, AP3S2, AP4M1, ARB2A, ARHGAP27, ARHGEF12, ARHGEF38, ARL1, ARL17A, ARL17B, ARL3, ARMC2, AS3MT, ASCL1, ATP1B3, ATP5MK, ATR, BECN1, BORCS7, C12orf42, C16orf95, C17orf58, CALHM1, CALHM2, CALHM3, CALR, CAPZA1, CCDC175, CD164, CDC27, CEACAM3, CENPE, CENPW, CEP57L1, CHPT1, CHSY3, CIC, CNFN, CNNM2, CPB1, CRHR1, CRYBG1, CXCL17, CXXC4, CYP17A1, DAAM1, DACT1, DBF4B, DCAKD, DEDD2, DEPDC1B, DKK3, DLX6, DMRTC2, DNASE2, DRAM1, ECHDC1, EFCAB13, ELOVL7, ENO4, ENPP2, EPHA3, ERCC8, ERF, FANCI, FARSA, FAT3, FMNL1, FOXC2, FOXL1, FOXO3, FZD2, GAL3ST4, GARIN6, GBF1, GCDH, GIN1, GK5, GNL3L, GNPTAB, GOSR2, GPC2, GPR135, GRIK5, GRK7, GSK3A, GSTCD, HAO2, HEBP2, HES1, HMGA2, HOXB1, HOXB2, IGF1, INA, ITGB3, JKAMP, KANSL1, KIF7, KLF1, KPNB1, L3HYPDH, LAMTOR4, LEMD3, LINC02210-CRHR1, LIPE, LPAR1, LRRC37A, LRRC37A2, LRRC37A3, LYPD6, LYPD6B, MAPT, MDM2, MEGF8, MESP1, MESP2, MICAL1, MICAL2, MINAR2, MOV10, MPP3, MPPED2, MSRB3, MTCL3, MYBPC1, MYL4, NCOA7, NDUFAF2, NEDD4, NEURL1, NHSL1, NMT1, NR1H4, NR2E1, NSF, NT5C2, NT5DC3, NUP37, OGA, OSTM1, PAFAH1B3, PAH, PAM, PARPBP, PCGF6, PDCD11, PEX11A, PILRA, PILRB, PLEKHM1, PLIN1, PLS1, PMCH, PNPO, POLG, POU2F2, POU3F3, PPA2, PPIL6, PPIP5K2, PPM1J, PRDX2, PRR15L, PRR19, PRTG, PSME3, PVRIG, PXYLP1, RAD23A, RASA2, RCCD1, REV3L, RHOC, RLBP1, RNF146, RNF7, RPEL1, RPRML, RSPO3, SEC63, SEM1, SEMA3A, SESN1, SFXN2, SHTN1, SLC12A8, SLC68A1, SMG9, SMIM15, SMPD2, SP6, SPATA32, SPIC, SPPL2C, SPRY2, ST7L, STAB2, STAG3, STH, SUFU, SYCE2, SYCP3, TAF5, TAF6, TBC1D30, TBX21, TET2, TFDP2, THBS1, TICRR, TLCD5, TMEM145, TPD52L1, TRAPPC14, TRIM8, TRMT11, WARS2, WASHC3, WBP1L, WIF1, WNT2B, WNT3, WNT9B, ZBTB38, ZCWPW1, ZIC1, ZIC4, ZKSCAN1, ZNF225, ZNF526, ZNF574, ZNF710, ZNF789, ZSCAN21
Column: 41467_2020_18367_MOESM18_ESM.xlsx-Supplementary_Data_15-Unnamed_2
Caption: these and other genes implicated by chromatin interaction mapping are shown in Supplementary Data 13–**15**  Supplementary Data 15

Genes (240): ACBD4, ACTR10, ACTR1A, ACVR2A, ADAMTS19, AGTR1, ANO4, AOC2, AP3S2, AP4M1, ARB2A, ARHGAP27, ARHGEF12, ARHGEF38, ARL1, ARL17A, ARL17B, ARL3, ARMC2, AS3MT, ASCL1, ATP1B3, ATP5MK, ATR, BECN1, BORCS7, C12orf42, C16orf95, C17orf58, CALHM1, CALHM2, CALHM3, CALR, CAPZA1, CCDC175, CD164, CDC27, CEACAM3, CENPE, CENPW, CEP57L1, CHPT1, CHSY3, CIC, CNFN, CNNM2, CPB1, CRHR1, CXCL17, CXXC4, CYP17A1, DAAM1, DACT1, DBF4B, DCAKD, DEDD2, DEPDC1B, DKK3, DLX6, DMRTC2, DNASE2, DRAM1, ECHDC1, EFCAB13, ELOVL7, ENO4, ENPP2, EPHA3, ERCC8, ERF, FANCI, FARSA, FAT3, FMNL1, FOXC2, FOXL1, FOXO3, FZD2, GAL3ST4, GARIN6, GBF1, GCDH, GIN1, GK5, GNL3L, GNPTAB, GOSR2, GPC2, GPR135, GRIK5, GRK7, GSK3A, GSTCD, HAO2, HEBP2, HES1, HMGA2, HOXB1, HOXB2, IGF1, INA, ITGB3, JKAMP, KANSL1, KIF7, KLF1, KPNB1, L3HYPDH, LAMTOR4, LEMD3, LIPE, LPAR1, LRRC37A, LRRC37A2, LRRC37A3, LYPD4, LYPD6, LYPD6B, MAPT, MDM2, MEGF8, MESP1, MESP2, MICAL1, MICAL2, MINAR2, MOV10, MPP3, MPPED2, MSRB3, MTCL3, MYBPC1, MYL4, NCOA7, NDUFAF2, NEDD4, NEURL1, NHSL1, NMT1, NR1H4, NR2E1, NSF, NT5C2, NT5DC3, NUP37, OGA, OSTM1, PAFAH1B3, PAH, PAM, PARPBP, PCGF6, PDCD11, PEX11A, PILRA, PILRB, PLEKHM1, PLIN1, PLS1, PMCH, PNPO, POLG, POU2F2, POU3F3, PPA2, PPIL6, PPIP5K2, PPM1J, PRDX2, PRR15L, PRR19, PRTG, PSME3, PVRIG, PXYLP1, RAD23A, RASA2, RCCD1, REV3L, RHOC, RLBP1, RNF146, RNF7, RPEL1, RPRML, RSPO3, SEC63, SEMA3A, SESN1, SFXN2, SHTN1, SLC12A8, SLC68A1, SMG9, SMIM15, SMPD2, SP6, SPATA32, SPIC, SPPL2C, SPRY2, ST7L, STAB2, STAG3, STH, SUFU, SYCE2, SYCP3, TAF5, TAF6, TBC1D30, TBX21, TET2, TFDP2, THBS1, TICRR, TLCD5, TMEM145, TPD52L1, TRAPPC14, TRIM8, TRMT11, WARS2, WASHC3, WBP1L, WIF1, WNT2B, WNT3, WNT9B, ZBTB38, ZCWPW1, ZIC1, ZIC4, ZKSCAN1, ZNF225, ZNF526, ZNF574, ZNF710, ZNF789, ZSCAN21
Column: 41467_2020_18367_MOESM18_ESM.xlsx-Supplementary_Data_15-Unnamed_3
Caption: these and other genes implicated by chromatin interaction mapping are shown in Supplementary Data 13–**15**  Supplementary Data 15

Genes (241): ACBD4, ACTR10, ACTR1A, ACVR2A, ADAMTS19, AGTR1, ANO4, AOC2, AP3S2, AP4M1, ARB2A, ARHGAP27, ARHGEF12, ARHGEF38, ARL1, ARL17A, ARL17B, ARL3, ARMC2, AS3MT, ASCL1, ATP1B3, ATP5MK, ATR, BECN1, BORCS7, C12orf42, C16orf95, C17orf58, CALHM1, CALHM2, CALHM3, CALR, CAPZA1, CCDC175, CD164, CDC27, CEACAM3, CENPE, CENPW, CEP57L1, CHPT1, CHSY3, CIC, CNFN, CNNM2, CPB1, CRHR1, CXCL17, CXXC4, CYP17A1, DAAM1, DACT1, DBF4B, DCAKD, DEDD2, DEPDC1B, DKK3, DLX6, DMRTC2, DNASE2, DRAM1, ECHDC1, EFCAB13, ELOVL7, ENO4, ENPP2, EPHA3, ERCC8, ERF, FANCI, FARSA, FAT3, FMNL1, FNDC3A, FOXC2, FOXL1, FOXO3, FZD2, GAL3ST4, GARIN6, GBF1, GCDH, GIN1, GK5, GNL3L, GNPTAB, GOSR2, GPC2, GPR135, GRIK5, GRK7, GSK3A, GSTCD, HAO2, HEBP2, HES1, HMGA2, HOXB1, HOXB2, IGF1, INA, ITGB3, JKAMP, KANSL1, KIF7, KLF1, KPNB1, L3HYPDH, LAMTOR4, LEMD3, LIPE, LPAR1, LRRC37A, LRRC37A2, LRRC37A3, LYPD4, LYPD6, LYPD6B, MAPT, MDM2, MEGF8, MESP1, MESP2, MICAL1, MICAL2, MINAR2, MOV10, MPP3, MPPED2, MSRB3, MTCL3, MYBPC1, MYL4, NCOA7, NDUFAF2, NEDD4, NEURL1, NHSL1, NMT1, NR1H4, NR2E1, NSF, NT5C2, NT5DC3, NUP37, OGA, OSTM1, PAFAH1B3, PAH, PAM, PARPBP, PCGF6, PDCD11, PEX11A, PILRA, PILRB, PLEKHM1, PLIN1, PLS1, PMCH, PNPO, POLG, POU2F2, POU3F3, PPA2, PPIL6, PPIP5K2, PPM1J, PRDX2, PRR15L, PRR19, PRTG, PSME3, PVRIG, PXYLP1, RAD23A, RASA2, RCCD1, REV3L, RHOC, RLBP1, RNF146, RNF7, RPEL1, RPRML, RSPO3, SEC63, SEMA3A, SESN1, SFXN2, SHTN1, SLC12A8, SLC68A1, SMG9, SMIM15, SMPD2, SP6, SPATA32, SPIC, SPPL2C, SPRY2, ST7L, STAB2, STAG3, STH, SUFU, SYCE2, SYCP3, TAF5, TAF6, TBC1D30, TBX21, TET2, TFDP2, THBS1, TICRR, TLCD5, TMEM145, TPD52L1, TRAPPC14, TRIM8, TRMT11, WARS2, WASHC3, WBP1L, WIF1, WNT2B, WNT3, WNT9B, ZBTB38, ZCWPW1, ZIC1, ZIC4, ZKSCAN1, ZNF225, ZNF526, ZNF574, ZNF710, ZNF789, ZSCAN21
Column: 41467_2020_18367_MOESM18_ESM.xlsx-Supplementary_Data_15-Unnamed_10
Caption: these and other genes implicated by chromatin interaction mapping are shown in Supplementary Data 13–**15**  Supplementary Data 15

Paper: PMC7508833
